Paper: PMC4529781
Gene lists read by software from the paper's tables and supplementary files (Rummagene). Names were converted to human gene symbols, whatever the organism studied; row order is not kept.

Column: v1.xml-Table_1-Gene
Genes (17): ENO4 VEGFA MDM2 FLT1 BAD PON2 MCL1 MT-CO2 BID BAX BNIP3 PMAIP1 BBC3 PGF NDRG1 TP53 BAK1

Column: v1.xml-Table_2-Gene
Genes (18): BID PON2 MDM2 MT-CO2 BNIP3 BAX BAD MCL1 ENO4 TP53 NDRG1 BBC3 FLT1 BAK1 VEGFA PMAIP1 YWHAZ PGF
